Source: Rummagene, which extracts columns of genes from supplementary tables. Genes are given as human symbols even where the study used another organism, and not in the table's order.

Genes (15): RASAL1, EPDR1, KRTAP13-2, NAXD, PRPH, TPD52L2, HEBP2, PFKP, COX6A1, HSD17B12, VSIG8, CTSV, TUBA1C, SYN1, KRTAP16-1
Column: 41531_2026_1518_MOESM2_ESM.xlsx-Table_S2-Table_S2_Comparison_of_proteomic_profiles_between_PD_and_MSA

Genes (215): TBCB, FTH1, NDUFS1, WDR1, PGRMC1, ENOPH1, PON2, SNRPE, RPL7A, CALB2, EPRS1, HBD, LMNB2, MIF, ACTR2, OMG, PABPN1, PVALB, EMC1, SSBP1, DNAJB2, NIBAN2, COX5A, ADH7, MOBP, DDX3X, HNRNPC, DNPEP, GNPDA2, SLC1A3, ARPC5, EEF1D, HP1BP3, AGL, HNRNPH3, GSTO1, HBE1, LANCL1, IL36RN, GLOD4, TNR, PRKDC, SDHA, GLO1, DERA, STUB1, S100A2, CCT5, ACO2, AK3, ALDH16A1, RPS15A, HNRNPR, HACD3, HSD11B1, OAT, TLN1, COL1A2, MYLK, SLC25A4, DNM2, ECH1, VCAN, ATP5F1D, ATP5MF, TUBB2B, SLC44A1, IMPA1, SEPTIN4, SFPQ, AKR7A2, CHI3L2, HSPA4, COPA, PRAF2, PLEKHB1, STARD5, PLA2G4B, PHB2, ATP5ME, ARSA, LIPE, RPL6, YKT6, HAPLN2, PEX5L, RPL18A, DUSP14, H1-0, CYSRT1, PARP1, S100B, GDA, H1-10, SEPTIN8, RNPEP, SDR16C5, HNRNPL, ACAT1, MAP1A, RPS11, ALDH1A1, SEPTIN2, MELTF, SEPTIN7, ERMN, USP15, SNTG1, DHX9, HNRNPUL2, EIF3D, HADHA, ZC3H3, GNAI2, UFD1, SLC25A3, DNM3, GPD1, PRMT5, SIRT2, CDH1, TMEM109, TRA2B, SLC44A2, CRYL1, IDH2, EML2, KCTD5, OLA1, SMPD1, EPB41L3, RPL35, AKR1B15, XRCC6, ARL1, TUBB4A, HNRNPA3, RPL7, IL18, SRSF1, CCT7, RPS28, RHOG, QKI, CPQ, DLAT, FTL, ITPR1, RALA, NDUFA9, CYB5R3, COL1A1, RPS18, PMP2, SLC25A11, RPLP2, CYB5R2, SHMT2, PPP3CA, CPNE1, GART, CA2, CLIC3, RPL30, HSD17B10, PTGDS, NRDC, EIF4A3, MOG, NONO, PIP4K2A, MSN, PGM1, PLIN3, SUGT1, SACM1L, TRIM2, ARL6IP5, SEC22B, CD44, NDUFS2, TSPO, TM7SF2, CDA, TTLL12, MT-ND4, UBL3, MAG, HRG, EIF2S1, ACTR3, MAP4, GNAO1, RPLP1, ENDOD1, ILF2, IDH3A, KLK9, CCT2, RUFY3, RPS13, TPO, BIN1, LY75, ABCD3, PCP4, CST4, LTA4H, BANF1, SEC61A1, PGD, SPRR2A, RPL4, MAOB, DCTN2
Column: 41531_2026_1518_MOESM2_ESM.xlsx-Table_S2-Unnamed_1

Genes (568): GPHN, LYPLA1, CLU, FAH, S100A9, PEBP1, PRSS3, CTSH, ENO2, IMPA2, NEFM, MYH9, VIM, RAB14, HSPA12A, KRT78, LGALS3BP, LYZ, TMED3, GFAP, TMEM33, FLNA, ASPRV1, IL1RN, INA, DDX39B, NAMPT, CALR, PIGR, TAGLN2, SYNGR2, GLB1L2, GAA, ARF6, PCBP1, STK11IP, HBA2, ALAD, METAP2, PLCXD1, NEFL, VAT1, ARPC3, NSF, RNASE7, AQP5, POF1B, GSN, PSMC3, SCPEP1, TGM1, LGALSL, IDS, CNP, CSTB, HK1, SFN, ARL3, GGCT, PLEC, NEFH, CRABP2, ACADVL, NDUFS3, EIF3E, PEPD, PSMB6, SOD1, TXN, PLA2G4E, SPRR1B, IFI30, PLP2, SERPINA3, NUDT5, S100A8, RPL18, RAB6A, SCN8A, PAICS, FABP3, GET3, DTD1, STMN1, PIP, LNPEP, CAPZA1, PPL, ANXA2, EVPL, TPPP3, PSAP, P4HB, PRDX4, EPPK1, DPP3, HEXB, SPTBN2, TMEM43, CPA4, SELENBP1, HSP90B1, TPPP, ANXA7, YOD1, GRHPR, WBP2, C3, MDH2, DSC1, PI3, GSTP1, GSTM3, DSC3, PURB, TUBA4A, ALDH9A1, ECM1, TCP1, ANXA5, LXN, RAB7A, GALC, YWHAZ, A2ML1, ACP7, TREX2, IDH1, CSTA, CHD5, IQGAP1, CAPN7, DSTN, S100P, PSMA6, HNRNPH1, TUBB, PSMA2, PTMA, SNRPD1, PYGL, GDPD3, PFN1, LTF, DHCR7, RPN2, CKB, UBA1, KPLCE, FLNB, ANXA1, NAGK, RAB18, MAT2B, RO60, MEMO1, CRYAB, CUTA, STS, GSS, REXO2, HP, LYPD3, AHCY, EHD1, QDPR, RPL22, IDE, ATP6V0A1, NPC1, SLURP2, PSAT1, ACYP2, SERPINA12, PSMB7, PAFAH1B2, APEH, ME1, MPO, NPEPPS, TF, TGM3, PKP1, RPS3, GDI1, SBSN, IL37, TMED9, DMBT1, EFCAB3, RPS9, HSPD1, SH3BGRL3, WDR77, CPVL, RPS25, PSMB2, RNH1, IVL, SERPINB8, JUP, HADHB, S100A3, NAPRT, VPS26A, HSD17B4, ATP1B1, ALDH6A1, GNPDA1, LY6D, ACTR1A, ACAT2, SULT2B1, EEF1G, S100A10, H4C16, PNP, NKPD1, TMED10, SRI, SPRR2G, VDAC2, KLK11, CA6, SERPINB12, LCP1, ESYT3, USP7, SERPINB2, DAD1, SPRR2F, PSMD11, GAPDH, CST6, S100A11, SPRR1A, GM2A, SYPL1, PDCD6IP, TUBB3, EIF4A1, CASP14, PSMD1, HNRNPK, PTGS1, CPNE3, COPB2, PGK1, PSMA7, AHNAK2, ACP3, PSMB1, PPIA, ALDOC, CALML5, NCCRP1, CTSC, DDAH2, S100A6, ARG1, TPM3, APOD, GLRX, PRDX3, PPIB, MT-CO2, PURA, PPP1CB, DLST, H1-4, GSR, DSG1, SMPD3, LGALS7B, HSP90AB1, TUBB4B, SPTBN1, CTSG, TUBB2A, ATP6V0D1, TMEM167A, PDIA3, MDH1, SOD2, WDR91, CAMK2D, DPP7, DDX6, RAN, TM9SF3, SNRPF, PARK7, CCT8, ANXA6, MBP, FUCA1, LGALS3, HSPA5, PSMB4, ATP6V1A, HBB, SERPINB1, RAB5A, GNA13, CTSA, TPM4, EPHX3, LORICRIN, VCP, BLMH, VDAC1, TKT, DPYSL3, TOLLIP, HSPB1, PSMA3, TUBA3E, MAL2, ANXA4, APMAP, PADI1, ALDH2, NEU2, SSR4, SSR1, PSMD14, TUBA1B, ALOXE3, PERP, CNDP2, ARPC4, PSMB8, ATP5F1A, GNA11, NQO2, PCYOX1, SERPINB13, TPP1, XRCC5, HSPA8, SCARB2, HARS1, CFAP47, GOT1, LDHA, TMED7, IMPDH2, ZG16B, NPTN, HSP90AA1, ERMP1, GBA1, RAD23B, LMNA, DSP, AK1, CAPZA2, FCGBP, ALDOA, DPYSL2, PLP1, PRDX2, RTN3, SORD, GNB2, GGH, ZNF875, AP2M1, VDAC3, EBP, NACA, SNRPD3, PGM2, G6PD, CAPZB, MYH14, HAL, PSAPL1, ACTBL2, CRIP2, USP5, PHGDH, PSMB3, GLB1, KLK7, EIF3B, AHNAK, UCHL1, ALOX12B, UQCRC1, SDCBP2, GLUL, STXBP1, HSPA2, ACOT7, PKP3, LRGUK, ACER1, ATP1A3, RPN1, ENO1, MUC5B, BKGD, LAMP2, GPNMB, LRRC15, PITHD1, VWA5A, TINCR, PCBP2, CAP1, NAXE, S100A7, ANXA11, IL36G, DECR1, DCD, CANX, PHB1, NADSYN1, ARHGDIA, CCT3, RPSA, CAPN1, RPL5, PLBD1, ACTN4, ATP6V1B2, SERPINA1, LRCH2, ATP10B, VCL, GSDMA, ATP5PO, CDSN, SERPINB4, DYNC1H1, DLD, PGLS, PCMT1, CST3, GNG12, DPYSL5, ALDH7A1, YWHAE, HSPA9, PSMD6, GDI2, LDHB, S100A16, OSTC, HPSE, PRDX6, ATP5PB, PAFAH1B1, SDR9C7, TUBA4B, MAP1B, RACK1, PRDX1, CRCT1, SGSH, LCN1, FAHD1, TUBA8, SPRR2D, NES, LHPP, HNRNPM, SNCG, FSCN1, RTN4, ASAH1, CPM, MGST3, NAPA, CLTC, SERPINB6, PKM, ERLIN2, FASN, GMPR2, PRCP, HNRNPA2B1, SERPINB5, SLC25A5, RPL11, EZR, APRT, QSOX1, VPS35, LACRT, PLD3, DDB1, ABHD14B, CPE, AZGP1, TGM5, LY6G6C, CFL1, CALB1, TUFM, SPTAN1, TECR, PSMB5, PFKM, KLK5, PSMA5, TPI1, NME2, CAT, CAPNS2, EIF6, NHERF1, QPCT, DDOST, KPRP, LCN2, PSMA1, RPS2, CKAP4, AGA, RPL12, RAB10, SLPI, LAMP1, CS, TALDO1, ALDH3A2, NCSTN, YWHAG, SCGB1D2, CBR1, CTSD, PABPC1, SERPINB7, S100A14, SERPINB3, CRYZ, PRDX5, CTSB, PSMA4, TYMP, FABP5, CALML3, GOT2, RPS16, A2M, ATP5F1B, NUTF2, GLA, NUCLEOLIN, ARF4, DCXR, PADI2, ACTB, HSPE1, SPRR5, HPRT1, HNRNPU, RPL8, BMP8B, KLK10, GPI, EEF2, JCHAIN, OTUB1, GNA15
Column: 41531_2026_1518_MOESM2_ESM.xlsx-Table_S2-Unnamed_2

Genes (929): HSPA4, ATP1A1, PSMB3, DDX39B, GMPR2, AIFM1, HEXB, HNRNPH3, FCGBP, PCBP1, DCXR, RPL22, CST3, HSPA5, S100A14, ATP1A3, ECM1, SLC1A3, IMPA2, NQO2, VDAC1, SPTBN2, ANXA11, GLA, CWH43, CUTA, GLO1, LORICRIN, TPPP3, SSBP1, LYPD3, S100A8, HSPA8, ABHD10, CALR, IQGAP1, HSD17B12, S100A11, LAMP2, MYLK, KRTAP13-2, A2ML1, PON2, UBL3, MDH2, CA6, ATP6V0D1, MOAP1, TUFM, RPS15A, COL1A1, AHCY, SEPTIN4, S100A16, SRI, ALDH16A1, GFAP, ALDOA, PSMB8, ATP2A2, PURA, DNPEP, DNASE1L2, SCN8A, KLK11, IMPDH2, KCTD5, CRABP2, QDPR, QKI, CALML3, HADHB, DLST, RPL6, AKR7A2, RPN2, RPL4, OPLAH, SERPINB1, PYGL, ETF1, CLTA, ARSF, CTSH, DDAH2, DHX9, ARSA, TARDBP, MELTF, TMED7, S100A7, PNMA1, DPYSL5, IL37, CAPZA1, ABHD17B, HACD3, PSMA7, KLK6, KRTAP13-4, A2M, MGST3, PLA2G4E, ARG1, GAPDH, CCT2, GNA13, DMBT1, RPL7A, TMEM43, BLMH, PSMB7, RPS2, FABP3, S100A6, NAPA, YWHAZ, GNA11, TCP1, USP15, SLURP1, HEBP2, UBA1, MFGE8, RALA, MAOA, PEX5L, VMP1, SPTBN1, EPHX1, PSMB4, SDCBP2, M6PR, RTN4, TMT1A, AK1, LYPLA1, SEPTIN2, ACYP2, APRT, TUBA3E, SERPINA3, HARS1, DSP, PLD3, CALB1, RPL7, DDB1, EIF3D, GNAO1, CTBS, SPRR2A, PRDX3, CNOT1, EIF4A1, PMP2, ATP5F1D, NPEPPS, KRT78, TUBA4B, RPLP2, PHB2, SYPL1, ARPC3, ASPRV1, DSC3, PLCXD1, COX5A, CASP14, EIF4A3, PTMA, NEU2, MAP1B, PDIA6, COL1A2, KPLCE, TPM4, ACAT1, PSMC1, CTSB, CTSA, RO60, ACTR1A, PAFAH1B2, CCT7, PDE2A, LHPP, CALB2, CYP4F22, CTSG, PRDX6, KLK9, ALOXE3, SYNJ1, PEPD, GPD1, CALML5, PTGDS, ATP10B, LPO, CNTN1, MAP1A, ATP6V0A1, RHOG, ACADVL, CRYZ, PSMD1, PSMA2, P4HB, TPD52L2, CYB5R2, CTSV, HRG, ERLIN2, NPTN, PARP1, PABPC1, HNRNPU, SNRPE, PDLIM5, ARL6IP5, GPHN, DNM2, ACOX1, FLNA, PDIA3, STUB1, SHMT2, HNRNPUL2, DNAJB2, KRTAP16-1, S100A3, SCG2, SH3BGRL3, PEA15, BIN1, RPS16, RPS11, RPN1, CNP, RPL35, TGM3, ATP5PB, PPIA, TUBB4B, RAB7A, OMG, RPS25, ARF4, CANX, FAH, CA2, GLB1, SACM1L, INA, CAT, TPM3, SPRR1B, CPE, SCCPDH, NEFM, EPHX3, ARPC5, PEX11B, KCNK6, LRCH2, KLK7, GBA1, METAP2, HNRNPA3, TUBA4A, DDX6, PURB, GNB2, PPL, LY75, APOD, SERPINB4, HSPD1, TMEM33, TUBB2A, HBD, PFN1, LDHA, SLC44A2, SIRT2, EEA1, STARD5, NUCLEOLIN, PRDX5, CPVL, CCT8, HECTD1, CAPN2, LACRT, DUSP14, RASAL1, TRA2B, EFCAB3, CRNN, PRSS8, DSG1, PSMA1, SNRPF, RPS18, PFKM, RPLP1, SPRR5, TUBB4A, MAN2B1, NDUFS1, PGK1, OSTC, NDRG2, RPL8, NEFL, RARS1, HNRNPA2B1, S100A10, IDH1, ESD, HNRNPL, PIP4K2A, HNRNPD, SEC22B, NES, IVL, LGALS7B, HSP90AB1, ACAT2, ALDOC, SLPI, BKGD, TMED10, GRHPR, UROD, HNRNPC, HADH, HADHA, CDK18, ARHGDIB, SFPQ, CAP1, TMED3, LTF, NME2, PSMA3, NDUFS2, S100A9, CBR1, RAD23B, HNRNPH1, ATP6V1B2, HSPA12A, ATP5F1A, MAL2, LCN2, SLC61A1, USP14, F11R, SNRPD3, RAB10, ENOPH1, IDH3A, CPQ, JAM3, RPS3, PLIN3, PRDX2, HSD17B10, PERP, HSD11B1, LDHB, ITPR1, ARPC4, COX6A1, PGD, HAGH, PRCP, ACP7, PNMA6A, PSAT1, PCBP2, STT3B, MT-CO2, DLAT, ALAD, EPB41L3, OLA1, SMPD3, IL36G, PHGDH, PTGS1, EIF3B, TGM5, ANXA2, SERPINB6, XRCC5, EBP, GLUL, PLEC, SYN1, RAP1GDS1, GSTO1, PIGR, TTLL12, ZNF875, EMC1, TBCB, UFD1, SCPEP1, CPNE3, DHCR7, PLBD1, STS, RPL30, NIBAN2, TKT, DLD, MOBP, GSS, S100P, YKT6, UBL4A, OAT, QSOX1, MSN, PSMD14, PPIB, NACA, VGF, HSPA2, PRPH, MT-ATP6, SURF4, TRAPPC1, RNPEP, IDE, ERMP1, TMEM167A, WDR91, YWHAG, TINCR, RPL18, HPRT1, ACOT7, EIF6, EEF1G, PIP, S100A2, HSPE1, SORD, PNP, MUC5B, TF, PSMB6, RPS13, KLK10, MAT2B, SBSN, DHRS11, ARHGDIA, SLC25A4, KRTAP3-3, TSPO, GART, AQP5, VCL, TMED9, RPL15, TALDO1, YTHDC2, SYNGR2, PKP1, PCMT1, PEBP1, GPM6B, TMED2, THY1, LNPEP, ILF2, TAGLN2, NUTF2, GDPD3, MTAP, TNPO1, HBE1, RAB18, LIPE, RUFY3, SIDT2, PSMB5, CSTB, S100B, UCHL1, OTUB1, MYH9, GPLD1, TIMP3, KHSRP, GSDMA, CAPNS2, COPS7A, ALDH7A1, LXN, ALDH2, NEFH, DAD1, STXBP1, TRIM2, GDA, NAXE, CCT3, PSMA5, GNPDA1, NAXD, RAB5A, ME1, APMAP, RPS28, ARPC2, TPP1, RNH1, GGCT, ATG9B, AHNAK, LANCL1, EPPK1, PKP3, PRKDC, GDI2, SPRR2G, SGSH, TM7SF2, GNAI2, PVALB, CSRP1, EEF2, FAHD1, CD44, PSMD6, RPSA, RNASE7, PSAPL1, GC, PKM, ARL1, KMT2B, PHB1, MDH1, NCDN, ACTBL2, GNG12, PAFAH1B1, RAB14, RAB6A, TOLLIP, RTN3, LRRC15, GSR, SPRR2D, RACK1, NAPRT, TRMT61A, SUGT1, ANXA4, NAMPT, PITHD1, LGALSL, SSR1, FABP5, CD36, PI3, CCT5, GLRX, SULT2B1, BANF1, TLN1, MEMO1, RPS4X, TREX2, GSN, LY6G6C, MPDU1, PRMT5, SNCG, HSP90B1, EEF1D, HBA2, CLU, CKB, NKPD1, SDHA, QPCT, PLS3, SOD2, PRDX4, WDR77, TRIM29, NUDT5, HP1BP3, ANXA5, NCCRP1, ASAH1, ANXA7, LCN1, PNMA2, ARL3, ATP5ME, GALC, HSPA9, TGM1, CS, NDUFA9, PADI1, GNPDA2, CKAP4, VCAN, LY6D, GM2A, ADD3, TPP2, TYMP, RPL5, TPPP, CAPN1, HNRNPM, SERPINB5, LCP1, FSCN1, AKR1B15, SELENBP1, NDUFS3, SRSF1, ABHD14B, PLEKHB1, ACP3, WDR1, ZG16B, CFL1, BMP8B, WBP2, HBB, IFI30, TUBA8, GSTP1, PABPN1, HAL, POF1B, CAPN7, AZGP1, ALOX12B, H4C16, SOD1, FUCA1, CRYAB, ACO2, NADSYN1, GLB1L2, DERA, TUBA1C, EPDR1, SNTG1, NRDC, AHNAK2, PPP3CA, NECAP1, TUBB3, MPO, DDOST, DECR1, LMNB2, PGM1, USP5, SERPINA12, GNAI3, SSR4, HAPLN2, NHERF1, DYNC1H1, H6PD, SLC25A5, ACER1, PLP2, SQSTM1, ATP5PO, CYSRT1, GUSB, SERPINB3, SCARB2, ALDH6A1, GOT1, JCHAIN, ACTB, NPEPL1, C3, SFN, CAPZA2, CHI3L2, H1-4, GOT2, DSC1, DDX3X, PCP4, CLIC1, MYH14, ENO2, DPP3, ANXA6, SERPINA1, TECR, APEH, SPRR2F, CDA, SPINK7, ATP5F1B, SLC25A11, CDH1, YIF1A, H1-0, BAG6, DCD, YWHAE, ATP6V1A, NONO, DTD1, NAGK, ANXA1, AP2M1, KRTAP24-1, KLK8, LTA4H, GET3, GNA15, AK3, MAP2, ACTR2, CST4, PCYOX1, MAOB, STAMBP, LRGUK, YOD1, MBP, MOG, CRCT1, KRT18, PLP1, CTSD, PRSS3, KPRP, PSMC3, VDAC3, SLC44A1, CHD5, G6PD, VAT1, KRTAP12-1, COPB2, SEPTIN7, CNDP2, NAGA, EIF2S1, GDI1, SCGB1D2, KRTAP3-2, CFAP47, SERPINB7, NCSTN, DCTN2, EPRS1, HSPB1, LMNA, PSAP, GARS1, PGM2, DUSP26, GPNMB, TUBB2B, DPP7, CLTC, PSMA6, UQCRC1, VCP, IL18, CST6, EVPL, TMEM263, CAPZB, LGALS3BP, TMEM109, PPP1CB, CPNE1, HPSE, HNRNPR, SSRP1, TPI1, ACTR3, ADH7, ERMN, VPS26A, AGA, ACTN4, FASN, LAMP1, PARK7, HSD17B4, DPYSL3, CPS1, DPYSL2, DSC2, PGRMC1, ATP1B1, FTL, HK1, PAICS, MIF, VIM, TM9SF3, ATP5MF, KLK5, CPM, CTSC, CPA4, CRIP2, EHD1, ALDH1A1, IL1RN, SMPD1, GSTM3, H1-10, MAG, SPRR1A, CDSN, ENO1, ENDOD1, JUP, HNRNPK, GAA, NPC1, HP, STK11IP, PLB1, PRDX1, EML2, PSMB2, ABCD3, SLURP2, ECH1, PADI2, ZC3H3, GLOD4, SEPTIN8, SERPINB12, RAN, SEC61A1, PFKP, HSP90AA1, EIF3E, TXN, LGALS3, FTH1, GNAQ, IDS, VDAC2, SPRR4, DSTN, COPA, ALDH3A2, UQCRC2, NSF, SLC25A3, GPI, AKR1B10, REXO2, ARF6, ESYT3, PDCD6IP, DNM3, PPP2R1A, SPTAN1, SUN2, SERPINB13, TUBB, MAP4, SDR16C5, KRTAP11-1, ALDH9A1, USP7, CLIC3, VWA5A, CAMK2D, PSMB1, EZR, VPS35, TNR, TUBA1B, SERPINB2, CSTA, PSMA4, RPL12, PRAF2, AGL, FLNB, ESYT1, IDH2, SNAP25, RPS9, STIM1, LYZ, XRCC6, CRYL1, RPL11, PLA2G4B, MT-ND4, STMN1, VSIG8, PSMD11, SLC37A2, GGH, SDR9C7, IL36RN, SERPINB8, CYB5R3, IMPA1, PGLS, RPL18A, SNRPD1, NPM1
Column: 41531_2026_1518_MOESM3_ESM.xlsx-Table_S3-Unnamed_1

Genes (44): ITPR1, H1-0, LMNB2, SFPQ, CBR1, XRCC5, EEF1D, H1-10, VAT1, DDB1, IDH2, CYB5R3, PAFAH1B2, RPL7A, CALB1, XRCC6, EIF4A3, ARL1, MEMO1, ATP5MF, PTGDS, HSPA2, LY6G6C, ALDH6A1, HNRNPH3, QDPR, H4C16, HBB, CRYAB, PIP4K2A, VCAN, MIF, H1-4, AKR7A2, FTH1, PPIB, ATP5ME, CPE, CTSC, ALDOC, PADI2, HPRT1, RPL4, TKT
Column: 41531_2026_1518_MOESM4_ESM.xlsx-Table_S4-Unnamed_1

Paper: PMC13809662
